Paper: PMC13640945
Gene lists read by software from the paper's tables and supplementary files (Rummagene). Names were converted to human gene symbols, whatever the organism studied; row order is not kept.

Column: Data_Sheet_1.XLSX-Supp_Data_13-Unnamed_10
Genes (205): ABCD1, ABHD16B, ADAMTSL3, AGMO, AKAP9, AP4E1, AP4M1, AR, ARHGAP36, ARRDC1, ATAD1, ATP5ME, ATXN7, BCAP31, BCO2, BNC1, BRD9, CAMK4, CCDC62, CD226, CHGA, CHTF18, CNOT9, CNPY4, CNTN4, COPS6, CPLX1, CPXM1, CSMD3, CTBP1, CTDSP1, CUL9, CUX1, DGKQ, DHODH, DNAJC5, DNPH1, DPH7, DUSP9, EBF4, EDN3, EGFL7, ELF3, EPHX3, FBXO39, FGF13, FGFRL1, FKBP1A, FLT1, GAK, GALNT7, GALNTL6, GMDS, GSPT1, GTF2I, GTF2IRD1, GTPBP2, HAO1, HCFC1, HERC5, HIP1R, HOXA11, HOXA13, HTRA1, IDH3B, IDUA, IFT81, IGF2BP2, IL18, ITPK1, ITPR1, KBTBD3, KDR, KITLG, KLHL17, KPNA6, L1CAM, LEF1, LGALS1, LIPT1, LKAAEAR1, LMF1, MAN2B2, MBIP, MBLAC1, MBOAT2, MCM7, MITD1, MROH2B, MRPL41, MRPS6, MTMR6, MYH11, NDE1, NKX2-1, NME6, NOC2L, NOL12, NOP56, NPBWR2, NUP58, OAS1, OAS2, OPHN1, OPRL1, OTUD1, P2RX7, PAPSS2, PARN, PCGF3, PCYT1B, PDE6B, PDSS2, PDXP, PDZD2, PDZD4, PERM1, PI16, PIGG, PIGY, PITPNM2, PLEKHN1, PNCK, PNPLA7, POLA1, POLH, POLR1A, POLR3B, PPIL1, PPIP5K2, PPP2R3A, PPP6C, PRPF6, PTPMT1, PTPN9, PYURF, RALY, RASGRF2, RFX3, RGS19, RNF24, RNF25, RNPEP, RPH3A, RSL1D1, SAMD10, SAMD11, SASH1, SCAI, SGCZ, SH2D1B, SH3BP1, SH3GL3, SLC11A1, SLC22A14, SLC49A3, SLC6A8, SMOC2, SOX18, SOX3, SPIDR, SPINK8, STARD8, STK36, SUMF1, SYN3, TAF6, TCEA2, TET2, TEX12, TFCP2L1, TGS1, THOC7, TIPE3, TMEM175, TMEM239, TMEM68, TPD52L2, TPPP, TRIM24, TRIP13, TRIQK, TSGA10, TTBK1, TTLL4, UCKL1, UHMK1, UPF2, USP37, VIL1, VPS37B, WDR44, XAF1, XPO5, XYLB, YIPF6, ZCCHC2, ZCCHC24, ZKSCAN1, ZMYND19, ZNF142, ZNF3, ZNF512B, ZNF831, ZZEF1

Column: Data_Sheet_1.XLSX-Supp_Data_16-Unnamed_4
Genes (47): ADAMTSL3, AGMO, BRD9, CD226, CUL9, CUX1, DNPH1, EGFL7, GALNTL6, GTPBP2, HAO1, HERC5, IFT81, ITPK1, KPNA6, LEF1, LGALS1, MBIP, MBOAT2, MTMR6, MYH11, NOL12, NUP58, P2RX7, PARN, PDZD2, PIGY, PITPNM2, POLR3B, PPP2R3A, PYURF, RASGRF2, SASH1, SGCZ, SH2D1B, SH3GL3, SMOC2, SPIDR, SUMF1, TET2, TPPP, TRIP13, TTBK1, XYLB, ZCCHC2, ZKSCAN1, ZZEF1

Column: Data_Sheet_1.XLSX-Supp_Data_17-Unnamed_4
Genes (55): ABHD16B, ADAMTSL3, AGMO, AKAP9, ARHGAP36, ATP5ME, ATXN7, BCO2, BNC1, CPLX1, CSMD3, DHODH, FGF13, GAK, GSPT1, GTF2I, HERC5, IGF2BP2, IL18, KBTBD3, KDR, KITLG, KLHL17, KPNA6, MBOAT2, MTMR6, MYH11, NDE1, NOC2L, NPBWR2, NUP58, OPHN1, OPRL1, PARN, PCGF3, PCYT1B, PDE6B, PDZD2, PDZD4, PERM1, PIGG, PIGY, PLEKHN1, PPIL1, PPIP5K2, PYURF, SAMD11, SGCZ, SH3GL3, SLC49A3, SYN3, TEX12, TIPE3, TPD52L2, TRIM24

Column: Data_Sheet_1.XLSX-Supp_Data_20-Unnamed_10
Genes (40): AFG2A, AMER1, ATRX, CCNY, CIC, CTNNA1, DCAF16, DCAF6, DGCR8, ERF, ERP44, FGD1, GPR161, HSPA4, INVS, MAGT1, MECP2, NCAPG, NR6A1, PAFAH1B3, PLP2, POF1B, PPP3CC, PQBP1, PRICKLE3, RANBP1, RREB1, SLC28A3, SLC35A2, SNX25, SYP, TIMM17B, TNRC6B, TRMT2A, TSR2, ZDHHC8, ZNF185, ZNF644, ZNF711, ZXDB

Column: Data_Sheet_1.XLSX-Supp_Data_26-Unnamed_4
Genes (333): ABCD1, ABHD16B, ACOD1, ACVR2B, ADAR, ALDH1A2, ALOX12, AR, ARFGAP1, ARFRP1, ARHGAP26, ARHGEF15, ARHGEF6, ARHGEF9, ARMC7, ARX, ATG2A, ATP1B2, ATP2B3, ATP5ME, ATP6V1F, BCAP31, BCL6B, BIRC7, BNC2, BPHL, C2CD4D, CABP1, CACNA1F, CCDC136, CCDC22, CCDC42, CCIN, CCL24, CCL25, CCL26, CCNQ, CCR4, CD68, CDC42BPG, CDC6, CDH26, CEACAM16, CEACAM19, CEACAM20, CERT1, CHIC1, CHM, CHRNA4, CHST7, CHTF18, CLTA, COL20A1, COPS3, CRADD, CRISP1, CRYBB2, CRYBB3, CYLC1, DACH2, DCAF16, DEDD, DLL1, DNAJC5, DUSP22, DUSP9, EDA2R, EDN3, EEF1A2, EHD1, EIF2S2, EIF4A1, ERCC6L2, EVI5, EVX1, FAM120B, FAM184B, FAM193A, FAM217B, FAM221B, FAM227B, FBN3, FBXO39, FGD2, FGF7, FLCN, FLNC, FLT1, FOXP3, FTSJ1, FXR2, GABRA3, GALK2, GDPD2, GFI1, GGT1, GGT5, GJD3, GLIPR2, GLIS1, GLMN, GMDS, GMEB2, GNE, GPHA2, GPR156, GPR55, GRB10, GTF2A1, HAS3, HEPH, HINT2, HIP1, HMGCR, HOXA1, HOXA10, HOXA11, HOXA13, HOXA2, HOXA3, HOXA4, HOXA5, HOXA9, HOXC11, HOXC12, HOXC13, HOXC4, HOXC5, HOXC6, HOXC8, IGFBP4, IGSF23, IL10RA, IL17C, INSM1, IRAK1, IRF2BP2, IRF4, ITM2A, ITPR1, JPT1, KATNAL1, KCNE1, KCNE2, KCNQ2, KCP, KDM2B, KDM6A, KIF1B, KLHDC9, KLRF1, KRABD2, KRT71, KRT74, LARP4B, LAS1L, LCORL, LEMD3, LGALS12, LIF, LIME1, LIN28B, LRFN4, LRRC58, MAGIX, MBTPS2, MECP2, MECR, MED12, MFSD6L, MGA, MICAL3, MLEC, MPDU1, MPRIP, MSRB3, MTCH1, MTM1, MTMR1, MVD, MYH10, MYT1, NCAPG, NCKAP1L, NECTIN4, NFKB1, NIT1, NLGN3, NPR2, NQO2, NT5C, ODF4, OPHN1, OSM, OXSR1, PAGE4, PAPPA2, PC, PDE1B, PDE6B, PDGFD, PFDN2, PGK2, PHACTR3, PI16, PICK1, PIK3R6, PLAAT5, PLAG1, PLD6, PLP2, PLPPR1, PNCK, POLA1, POPDC1, PORCN, PPCDC, PPDPF, PPP1CB, PPP1R1A, PPP1R3D, PPP1R3F, PPP2R5B, PRICKLE3, PRPF6, PRPS2, PTK6, RAI1, RALGAPA2, RALY, RARA, RASGRF2, RBMX, RCE1, RCL1, RECK, RIPK1, RNASEK, RNF213, RNF34, RNF38, RORC, RPAP2, RPL26, RPS6KA3, RRM1, RTEL1, RXFP2, SAMD10, SASH3, SAT2, SCAMP5, SDR42E1, SENP3, SHBG, SHQ1, SLAMF7, SLC16A11, SLC16A13, SLC16A5, SLC16A8, SLC38A5, SLC49A3, SLC6A8, SLC9A7, SMIM11, SNN, SNRPD3, SOCS2, SOX15, SPAG8, SPDYA, SPIN4, SPPL3, SREBF1, SRMS, SRSF4, STARD8, STMN3, STON2, SUV39H1, SYCP2, SYNDIG1L, SYP, TAF1, TANGO6, TARBP1, TBXT, TDRD3, TET1, TEX11, THEM5, TLR7, TLR8, TMEM164, TMEM8B, TNFAIP3, TNFRSF6B, TNFSF12, TNFSF13, TNFSF4, TNS4, TOM1L2, TOP2A, TP53, TP63, TPD52L2, TRIM71, TRMT61B, TSHR, TXNDC11, UBE2D3, UCKL1, UNC119B, USP27X, USPL1, VEGFA, WAS, WIPF2, WNK3, XAF1, XPNPEP2, XYLB, YIPF6, YY2, ZBTB46, ZC3H18, ZC4H2, ZGPAT, ZNF180, ZNF280C, ZNF512B, ZNF831

Column: Data_Sheet_1.XLSX-Supp_Data_27-Unnamed_4
Genes (52): ACOD1, ARHGAP26, BNC2, CACNA1F, CDC6, CDH26, EDA2R, EDN3, FAM184B, FLT1, FOXP3, GALK2, GRB10, GTF2A1, HAS3, HINT2, HOXA1, HOXA10, HOXA11, HOXA13, HOXA2, HOXA4, IGFBP4, INSM1, ITPR1, KATNAL1, KDM6A, LEMD3, MBTPS2, MSRB3, NCAPG, NPR2, PAPPA2, PDE1B, PDE6B, PDGFD, PLAG1, RALGAPA2, RALY, RARA, RTEL1, RXFP2, SHQ1, SLC9A7, SOCS2, SPAG8, SREBF1, SYCP2, TANGO6, TP53, TSHR, UBE2D3

Column: Data_Sheet_1.XLSX-Supp_Data_35-Unnamed_5
Genes (441): ABCD4, ABL1, ACAP2, ACOXL, ACSM1, ACVR2B, ADAMTS17, ADAMTSL1, ADGB, ADGRB1, ADGRB3, ADGRD1, ADGRL3, ADK, ADPRHL1, AFAP1L2, AFF2, AGMO, AHNAK2, AKAP12, AKR1D1, AKT1, ALDH18A1, ALDH1A2, ALDH3A1, ALMS1, ANGEL2, ANKRD44, ANKS1B, ANO3, ANO4, ANTXR1, AP3B1, APOBEC3F, ARHGAP18, ARHGEF1, ARHGEF4, ARID1B, ARNT, ASNSD1, ASS1, ASXL1, ASXL2, ATG10, ATM, ATP10D, ATP5ME, ATP6V0D1, BBX, BCAS1, BCL2L11, BICC1, BLMH, BLVRA, BMP4, BMPR1B, BNC1, BORA, BRAF, BRD10, BTBD9, CA10, CA6, CAB39L, CADPS, CADPS2, CAMTA1, CCDC28B, CCDC91, CCSER1, CD72, CD79A, CDC42BPA, CDCA4, CDH13, CDK5RAP1, CEP128, CFAP144, CFAP57, CHCHD7, CHMP4B, CHST12, CLASP1, CNFN, CNGA3, CNTRL, COL19A1, COL1A1, COQ3, CPA3, CPED1, CREB3L2, CSMD3, CSRP2, CTBP2, CTNNA2, CTSK, CWC27, CYLD, CYP2E1, CYTH2, DACH1, DCC, DDX51, DGKG, DIAPH3, DIS3, DISC1, DLG2, DNAH12, DNAH5, DNAJC13, DNAJC6, DYM, E2F1, EBF1, EBNA1BP2, EDA, EDEM2, EFCAB6, EIF2AK3, EIF4G2, ELOVL6, EML4, EPHA6, EPHB1, ERC2, EVA1C, EXOSC2, F13A1, FAM124B, FAM135B, FAM170B, FAM78B, FBXO6, FER1L5, FER1L6, FEZF1, FGD3, FLNB, FMO5, FNDC3A, FRMD4A, FRMD5, FRMPD1, FSD2, FSTL4, FUBP3, FXYD4, FYB1, GABBR2, GALNTL6, GAREM1, GARNL3, GDAP1, GHR, GINS3, GLI3, GLIPR1, GLUL, GPATCH3, GPC5, GPC6, GPN2, GPR157, GRAMD1A, GRID2, GRIFIN, GRIN2D, GRM3, GRM4, GRM8, GRTP1, GRWD1, GTF3C3, GULP1, HADH, HECW1, HELB, HLCS, HMCN2, HNRNPH3, HOXB13, HPSE2, HS3ST5, IDUA, IFI35, IGSF23, IL23R, IL9, IQCC, IQGAP1, IQGAP3, IQUB, ITPR1, JPH1, KANK1, KATNAL1, KATNIP, KCND2, KCNH5, KCNJ14, KCNJ6, KCNT2, KDELR1, KDM4C, KIAA1217, KIFAP3, KIT, KPNA6, KRR1, KRT17, KRT71, LAPTM5, LDLRAD4, LEF1, LEMD3, LGR5, LINGO2, LIPE, LMO7, LPAR1, LRIT2, LRP1B, LRRC8A, LRSAM1, LTBP1, MAD2L2, MAF, MAGI2, MAP2K3, MBIP, MCUB, MEGF6, MEGF8, MEIKIN, MGAT4C, MLPH, MRPS14, MSRB3, MTA3, MYO3B, NATD1, NBAS, NCOR2, NDUFB2, NECAB3, NEDD4L, NEGR1, NETO2, NFIB, NKAIN2, NKD1, NLRC4, NOC4L, NOD2, NOL9, NOX3, NPAS3, NPR3, NRDE2, NRG2, NRG3, NRIP1, NRIP3, NRXN1, NRXN3, NSRP1, NTF3, NTRK3, NUDCD3, NWD2, OSBPL1A, OTOGL, OXCT1, OXSR1, P2RX7, PAPPA2, PARD3B, PATJ, PBLD, PCBP2, PCCB, PCDH7, PCSK5, PDE3A, PDE5A, PDE6B, PECR, PEX14, PEX5L, PGAP1, PHLPP1, PHYHD1, PID1, PIEZO2, PIGN, PIGU, PKD1L2, PLCB1, PLEKHG5, PLPPR1, PLPPR5, PLSCR4, PNISR, PNPLA3, POC1A, PODXL, POLR1A, PRDM12, PRKG1, PRRC2C, PRUNE2, PSD2, PSMD4, PTGES3L, PTPRD, PTX3, PUM3, PXMP4, RAB14, RABGAP1L, RAMP3, RASA1, RASGEF1B, RASGRF2, RGSL1, RHBDD1, RIPPLY2, RNASE4, RND2, RNF213, ROBO2, RPAP2, RPL12, RPL27, RTKN2, RUFY2, RUNDC1, RXFP2, SCAPER, SCMH1, SCN1B, SDCCAG8, SDR16C5, SEC22B, SETBP1, SFN, SGCZ, SHISAL1, SIL1, SIPA1L3, SIT1, SLC12A8, SLC22A14, SLC22A8, SLC24A2, SLC25A48, SLC26A4, SLC2A13, SLC2A8, SLC30A7, SLC38A11, SLC47A2, SLC49A3, SLC66A3, SLC6A4, SLC9A9, SLC9D1, SLCO5A1, SMG6, SMYD3, SNAI2, SNTA1, SNTG1, SOCS2, SRBD1, SRR, STAG1, STARD13, STIM1, STOX2, STX18, SUGCT, SUMF1, SYNE1, SYNGR4, TADA1, TBC1D22A, TCTN3, TEDDM1, TENT5C, TFCP2L1, TGS1, THAP7, TIAM1, TINAGL1, TMC2, TMEFF2, TMEM132D, TMEM163, TMEM45A, TMEM62, TNIK, TNN, TNS3, TRAPPC9, TRDN, TSGA10, TSHR, TTC21B, TTLL6, TXLNA, TXNRD1, UBE2E3, UBE2Q2, UBE3C, ULK2, UNC5C, URB2, VAT1, VEPH1, VIPR2, VOPP1, VRTN, VSTM4, WDFY4, WHAMM, WIF1, WWC1, WWOX, YIPF4, YIPF7, ZBTB44, ZDHHC17, ZDHHC18, ZFP30, ZNF536, ZNF79, ZRANB3, ZZEF1

Column: Data_Sheet_1.XLSX-Supp_Data_38-Unnamed_2
Genes (222): AAMP, ACSL6, ACTN4, ACVR2B, ADAR, AFDN, AFG2A, ALCAM, ALDH9A1, ALOX5, ANGPT4, ARHGEF4, ARID5B, ARL4A, ARPC2, ATF6, ATM, BCL2L11, BICC1, BMP3, BMP4, BMPR1B, BRAF, BRCA2, BTBD9, C2CD3, CAMK1D, CAT, CDH13, CERS4, CFAP57, CFLAR, CHRNB2, CLMP, CMIP, CNOT3, COL17A1, COL19A1, CSF3R, CSRP2, CTBP1, CYLD, CYTH2, DAB1, DGCR8, DICER1, DLG2, DNAI7, DNM3, DSG2, DSG3, DSG4, EBF1, EDAR, EIF2AK3, EIF4G2, EPHA5, EPHA6, EXOC6B, EYA1, FGD3, FGF18, FGF6, FGF7, FKBP5, FLNB, GARIN1B, GBE1, GLI3, GLIS3, GLUL, GNAQ, GPAM, GRB10, GRTP1, HILPDA, HIP1, HOXB13, HOXD1, HOXD10, HOXD3, HOXD8, HOXD9, HPGDS, HSD17B1, HSPG2, IGF1, IGF1R, IL6R, INTU, IQGAP3, IRF2BP2, KATNAL1, KCNAB1, KCNJ14, KCNN3, KCNQ2, KHDRBS1, KIAA1217, KIT, KPNA6, KRT1, KRT17, KRT2, KRT5, KRT71, KRT72, KRT74, KRT77, LEMD3, LIF, LINGO2, LMBR1, LMO7, LRRC15, LTBP1, MAP2K3, MEGF8, MITF, MLPH, MSRA, MSRB3, MTHFD1, MTM1, MTTP, NCOA2, NCOR2, NEDD4L, NF1, NOTCH2, NPBWR2, NPR2, NPR3, NRCAM, NRIP1, NRXN3, NSMAF, OPRL1, PAH, PAPPA, PAPSS2, PARD3B, PAX5, PCBP2, PCCB, PCDH7, PCSK5, PDE3A, PDE4B, PDGFD, PDGFRA, PDZK1, PECR, PHF14, PHLPP1, PIEZO2, POC1A, POLR1A, POU2F1, PPARGC1A, PPP1R12A, PRKCA, PRPF18, PTEN, PTGER4, PTGS1, PTX3, PUM1, RAB32, RANBP2, RASA1, RGMA, RND2, RPL27, RSPO2, RTKN2, RXFP2, RYR1, RYR2, SCUBE2, SEC24D, SENP6, SGCZ, SLC16A10, SLC19A1, SLC26A4, SLC40A1, SLC9A1, SMPX, SND1, SNTA1, SOD2, SPAG1, SPP1, STAG1, SYCE1, SYNDIG1L, TBX2, TCF3, TDRD10, TGFB3, TGS1, TIAM1, TMEM45A, TNN, TOX, TP63, TSC1, TSHR, UBE2Q1, UBE3C, VEGFA, VRTN, WASL, WDR59, WHAMM, WIF1, XBP1, XYLB, ZNF521, ZNF687, ZSWIM6

Column: Data_Sheet_1.XLSX-Supp_Data_39-Unnamed_1
Genes (16): ARHGEF4, BMPR1B, BRCA2, HOXD1, IQGAP3, KRT72, KRT74, LEMD3, MSRB3, NRIP1, NSMAF, PDGFD, RXFP2, SGCZ, TSHR, XYLB

Column: Data_Sheet_1.XLSX-Supp_Data_42-Unnamed_6
Genes (50): ADAMTS12, AKT3, ARNT2, ATM, BCO2, BMPER, CALCR, CATSPERB, CNOT3, COL21A1, CTNND2, DNER, DPM1, DTNA, ERBB4, FGF7, FIGLA, FOXC1, GMDS, GPC6, HELLS, HTR3A, IMMP2L, JAK2, KLK9, LDAH, LHX2, LINGO2, MACROD2, MAP3K5, MC1R, MMP17, PDGFD, PPM1L, PRDM5, PROKR1, PTPRC, PTPRD, RPS6KA1, RXFP1, SEC16B, SENP6, SGTB, SH3GL2, SOAT1, TBC1D22A, TCF4, TIAM1, ZDHHC17, ZNF407

Column: Data_Sheet_1.XLSX-Supp_Data_48-Unnamed_5
Genes (25): BICC1, CD96, CSN1S1, CTNNA3, FSHR, GLIS3, GPC3, GRM3, HMGCS2, IRF2, KCNN3, KDM3A, LRP1B, LRRTM3, MACROD2, NOX4, PDE11A, PHGDH, ROBO2, RXFP2, SETBP1, SMYD3, TENM1, ZFAT, ZFP91
